Source: Rummagene, which extracts columns of genes from supplementary tables. Genes are given as human symbols even where the study used another organism, and not in the table's order.

Genes (17): ATM BLM BRIP1 CHEK2 FANCA FANCI FANCL MRE11 NBN PALB2 PTEN RAD50 RAD51B RAD51C RAD51D RAD54B RAD54L
Column: 41698_2025_Article_999.nxml-Table_2-References_and_Cancer_types

Paper: PMC12174335
